Paper: PMC11380310
Source: Rummagene, which extracts columns of genes from supplementary tables. Genes are given as human symbols even where the study used another organism, and not in the table's order.

Column: adr-8-adr240062.nxml-Table_1-Gene; adr-8-adr240062.nxml-Table_2-Gene
Genes (6): PEX10 LIG3 CDC25A TRIB3 DLD EGFR

Column: adr-8-adr240062-s002.xlsx-Ferroptosis-related_genes_list-Driver
Genes (236): ATP5MC3 AEBP2 ANO6 KDM5A SNX5 PPARG PGRMC1 TRIM46 IDH1 ABCC1 TIMM9 AGPS ATG13 NOX1 KLF2 MAP3K11 ALOX5 KRAS DPP4 FBXW7 MAP1LC3A SLC11A2 SLC38A1 GPAT4 HILPDA MIB1 DNAJB6 FAR1 GABARAPL2 SIRT1 DUOX1 FADS1 GJA1 IFNA6 GLS2 IFNA1 POM121L12 WIPI2 MYB AQP5 GSK3B ATF4 CCDC6 COX4I2 MAPK1 LYRM1 USP11 NR1D2 QSOX1 TGFBR1 DPEP1 ELOVL5 MDM4 ATG4D PTEN TNFAIP3 ATG7 ACSF2 CDO1 TTPA BECN1 ALOX12 IFNA2 LCE2C LIG3 ATM PRKAA1 KDM6B IFNA4 OSBPL9 MTCH1 HIF1A POR DDR2 LPCAT3 ACSL4 ACADSB ALOX12B PAQR3 PHF21A IREB2 LPIN1 PTPN6 TF LGMN IFNA8 ATG16L1 EGR1 PIEZO1 MAPK3 NR1D1 HMGB1 HDDC3 MAPK8 NOX3 FOXO4 SOCS1 HRAS SNX4 STING1 CYP4F8 MTDH PRKCA CHAC1 SMAD7 NRAS IFNA17 YY1AP1 ULK1 CFL1 CD82 AMN SLC39A7 SCP2 NCOA4 CDKN2A IFNA13 FLT3 SIRT3 PEX6 EPAS1 BACH1 NDRG1 MIB2 PIK3CA ZEB1 ACVR1B YAP1 MIOX ELAVL1 CHP1 TBK1 IFNG IFNA5 PEX2 PHKG2 SMPD1 TRIM26 MMD SLC25A28 PGD TAFAZZIN GSTZ1 INTS2 NOX5 BID ULK2 AGPAT3 ALOX15B EGLN2 TSC1 CYGB IFNA16 TGFB1 PEBP1 ACSL1 ADAM23 MFN2 CPEB1 SLC7A11 MAPK9 CIRBP EMC2 ATF3 PEX12 AQP3 GABARAPL1 RPL8 CTSB BRD7 WWTR1 BRPF1 BAP1 MAP3K14 GOT1 AQP8 TRIM21 ACO1 DUOX2 SLC39A14 ATG5 CLTRN TIMP1 CYB5R1 TFRC LIFR ATG3 SLC1A5 CARS1 CYBB SELENOI MLLT1 PANX1 EGFR LONP1 MDM2 TFR2 CS ALOX15 IFNA7 TOR2A DCAF7 KMT2D G6PD IFNA14 MICU1 IFNA10 YTHDC2 USP7 IFNA21 MAPK14 IDO1 VDAC2 IL1B KDM5C SNCA PEX10 METTL14 GRIA3 PEX3 CGAS TLR4 SAT1 ALOXE3 TP53 MYCN IL6 DLD WIPI1 HMOX1 CDCA3 NOX4 KEAP1 PRKAA2 FADS2 SMG9

Column: adr-8-adr240062-s002.xlsx-Ferroptosis-related_genes_list-Marker
Genes (9): SLC40A1 FTH1 CHAC1 HSPB1 TFRC NFE2L2 PTGS2 GPX4 TF

Column: adr-8-adr240062-s002.xlsx-Ferroptosis-related_genes_list-Suppressor
Genes (196): ACOT1 SCD CISD3 FH PARP16 GSTM1 SLC3A2 PARP3 GCLC CHMP6 SESN2 ALDH3A2 PARP12 SOX2 ABHD12 PTPN18 FTMT PARP1 NT5DC2 AR ADIPOQ HSPB1 PIR CDH1 SRSF9 MTOR BEX1 PLIN2 HIF1A PARP8 IDH2 HSF1 PARK7 MUC1 HCAR1 VDR USP11 SMPD1 CISD1 CHMP1A COPZ1 PLA2G6 ATF2 FTL TF KDM3B ABCC5 NFS1 CISD2 SUV39H1 JUN AKR1C2 PIK3CA ENO3 SQSTM1 NEDD4L PRDX6 MARCHF5 CAMKK2 PARP4 ACSL3 AKR1C1 STAT3 TFRC KIF20A TFAM PROK2 ZFP36 AKT1S1 MLST8 FXN KLHDC3 CREB3 SENP1 DECR1 CAV1 CDKN1A PEDS1 TMBIM4 LCN2 TYRO3 PARP14 RPTOR NCOA3 AIFM2 SIRT6 ENPP2 BRD2 NF2 CBS RICTOR PARP6 FTH1 VCP SLC40A1 PANX2 SIRT1 SLC7A11 PPARD GOT1 CP NOS2 ASAH2 SIRT3 KDM4A NR5A2 FANCD2 PPP1R13L FABP4 PML LAMP2 HMOX1 PARP2 BRD3 STK11 PROM2 CDC25A SLC16A1 HELLS FADS2 PARP11 PARP10 CA9 PDSS2 BCAT2 TMSB4X FNDC5 GLRX5 PRR5 MAPKAP1 MS4A15 TXN RARRES2 PARP15 TFAP2A USP35 FURIN GDF15 MEF2C MT1G TP53 CD44 HSPA5 VDAC2 PRDX1 SIRT2 ADAMTS13 ECH1 DAZAP1 GCH1 RBMS1 PARP9 RB1 FGF21 G6PD NR4A1 EZH2 CREB1 MGST1 AKR1C3 ETV4 GPX4 NQO1 RRM2 FZD7 RELA AHCY BRDT IL6 NUPR1 OTUB1 SREBF1 PRKAA2 MPC1 BRD4 NEDD4 TERT CREB5 SRC PPARA ARF6 TP63 DHODH ISCU CHMP5 TMSB4Y NFE2L2 PDK4 ATF4 BMAL1 SREBF2 P4HB GALNT14 MTF1 SIAH2 TRIB2

Column: adr-8-adr240062-s002.xlsx-Ferroptosis-related_genes_list-Unclassified
Genes (103): YWHAE LURAP1L RRM2 NFE2L2 NOS2 HMOX1 XBP1 TXNIP LRRFIP1 MAFG AGPAT3 GPX2 GPX4 RIPK1 HAVCR1 ATP5MC3 PCK2 NNMT ATF3 CXCL2 MT3 FTL TFRC PLIN4 SRXN1 DRD4 HSD17B11 TSC22D3 ZFP69B IL6 JDP2 ASNS SLC2A1 SELENOS MAP3K5 ELAVL1 ANGPTL7 ACSF2 TXNRD1 STMN1 RGS4 TUBE1 HNF4A SLC7A5 DRD5 ALB GPT2 SLC2A8 ALOX15 GABPB1 SLC2A12 NGB DDIT3 IL33 OXSR1 RELA VEGFA SETD1B SLC3A2 GDF15 HERPUD1 MAPK14 SLC1A4 VLDLR SP1 CAPG ATP6V1G2 FTH1 TFAP2C CBS IREB2 SLC2A6 HBA1 CBR1 SLC7A11 ALOX5 MMP13 HAMP HIC1 ZNF419 UBC HMGB1 DDIT4 PSAT1 PRDX1 STEAP3 CEBPG NCF2 RPL8 EIF2S1 ATF4 ARRDC3 ALOX12 SESN2 DUSP1 SLC2A14 KLHL24 SLC2A3 TF BNIP3 AURKA EIF2AK4 TRIB3

Column: adr-8-adr240062-s002.xlsx-brain_eQTL_SMR_results-Gene
Genes (30): GSTM1 CDH1 PARP14 CDC25A CCDC6 PCK2 PROM2 LIG3 FZD7 PARP11 PRKAA1 NFS1 PEX10 EGLN2 ABCC5 ATM TRIB3 ACSF2 RPTOR ULK2 BCAT2 ECH1 SLC40A1 ACOT1 TXN STEAP3 EIF2AK4 EGFR DLD ATF4

Column: adr-8-adr240062-s002.xlsx-Brain_and_blood_pQTL_MR_results-exposure
Genes (7): CFL1 EIF2AK4 BCAT2 ECH1 DLD GLS2 MGST1

Column: adr-8-adr240062-s002.xlsx-blood_eQTL_MR_results-Gene
Genes (20): ACSF2 ATF4 PARP9 BACH1 EGLN2 FTL PARP11 TMBIM4 TRIB3 CDH1 VDR MARCHF5 SLC7A11 SLC3A2 SLC38A1 PEX10 PARP14 CHMP6 GABARAPL2 CDC25A

Column: adr-8-adr240062-s002.xlsx-Ferroptosis_eQTLs_SNP-Probe
Genes (169): KRAS PTPN18 SIRT6 SLC2A12 YY1AP1 ELOVL5 CHP1 FLT3 MMD MLST8 SELENOI CAPG SLC1A4 GPX4 ALOX15B BID PSAT1 SRSF9 HMOX1 PCK2 DRD4 CCDC6 HELLS CPEB1 MAPK3 YTHDC2 NEDD4 DHODH POR CBR1 DUOX1 PGD ASNS MFN2 HSD17B11 TXN ATG16L1 NQO1 PEBP1 ACOT1 AHCY DPP4 SQSTM1 HMGB1 SNX5 AIFM2 MAP1LC3A LRRFIP1 ABHD12 XBP1 RPTOR AKR1C2 LONP1 TFAP2C TLR4 RPL8 ATG7 NOS2 LIFR PARP2 NOX4 ADAMTS13 ACSL1 IFNA8 PARP15 NGB NT5DC2 ATF4 KLHL24 GSTM1 PARP4 CTSB SLC2A14 AKR1C3 EGLN2 SIRT1 TXNRD1 AQP5 PEX3 UBC BNIP3 GCLC PARP14 HDDC3 BRD3 MTOR SLC7A11 PLA2G6 ENO3 CAMKK2 PRKAA2 ATM EGFR EMC2 LIG3 HNF4A PAQR3 CISD2 WIPI1 ACO1 EIF2AK4 CP CBS TRIB3 SNX4 DLD MT1G HRAS SLC2A8 PARP8 BAP1 ZNF419 AGPAT3 SLC40A1 PARK7 ALOX5 LPIN1 AKR1C1 CYB5R1 CD82 LCE2C MPC1 DRD5 CDC25A FXN SRXN1 TUBE1 ASAH2 CYP4F8 MGST1 IL33 LGMN TSC1 STEAP3 PARP3 CAV1 MTCH1 ALOX15 PEX6 IREB2 ANGPTL7 LURAP1L PARP11 ACSF2 PDSS2 MICU1 GCH1 MIB1 TFAM FADS1 WIPI2 RB1 NUPR1 PARP9 PLIN4 MAP3K5 AQP3 GSTZ1 HERPUD1 RARRES2 ATG5 PANX1 TMBIM4 ISCU MAPK9 ADAM23 ABCC5 GLRX5 PEX10

Column: adr-8-adr240062-s002.xlsx-Ferroptosis_eQTLs_SNP-Gene
Genes (170): PARP9 HERPUD1 PARP15 SRXN1 CHP1 ADAMTS13 ATG16L1 CYP4F8 LONP1 GCH1 ABHD12 GPX4 ATG5 UBC MAP3K5 TFAM PAQR3 HMOX1 LGMN PTPN18 NOS2 NGB SLC2A8 PARP4 SNX5 MPC1 PARP2 MGST1 CP BNIP3 MT1G SIRT1 AGPAT3 PARK7 HRAS BAP1 NT5DC2 PRKAA2 ANGPTL7 PANX1 POR EGLN2 RARRES2 LCE2C PARP3 STEAP3 LIG3 PEBP1 CCDC6 HDDC3 NQO1 ELOVL5 FXN SLC2A14 ACOT1 ADAM23 ZNF419 LPIN1 HMGB1 ALOX15 ATG7 MAPK9 PSAT1 MMD EIF2AK4 HNF4A ACO1 RB1 PLA2G6 PDSS2 LURAP1L SELENOI PEX6 MTOR ATF4 ENO3 EGFR GSTM1 MTCH1 ASNS HSD17B11 FADS1 IFNA8 TXN DRD4 EMC2 SQSTM1 TFAP2C SLC7A11 PARP14 ISCU DPP4 PLIN4 SLC1A4 ASAH2 NOX4 DHODH YY1AP1 MAP1LC3A RPL8 YTHDC2 PEX10 AQP3 XBP1 NUPR1 NEDD4 PARP8 SLC40A1 TUBE1 IREB2 BID PARP11 CYB5R1 ALOX5 MAPK3 PCK2 KLHL24 CBR1 AIFM2 SRSF9 ACSL1 AKR1C1 AKR1C2 TXNIP ATM CBS RPTOR WIPI2 TRIB3 WIPI1 KRAS CISD2 CAV1 HELLS MIB1 DLD LIFR GSTZ1 CD82 DUOX1 TMBIM4 ACSF2 CDC25A MICU1 MLST8 ABCC5 GLRX5 AKR1C3 FLT3 SNX4 CAMKK2 CPEB1 CAPG CTSB PEX3 TSC1 GCLC BRD3 DRD5 AHCY SIRT6 AQP5 IL33 PGD ALOX15B TLR4 SLC2A12 MFN2 LRRFIP1 TXNRD1
